Paper: PMC9618697
Source: Rummagene, which extracts columns of genes from supplementary tables. Genes are given as human symbols even where the study used another organism, and not in the table's order.

Column: Table1.XLSX-Supplementary_Table_1-New_protein_name
Caption: Click here for additional data file
Genes (10): ARNT CASR EGLN1 EGLN2 EGLN3 EPAS1 HIF1A HIF3A P4HTM VHL
